Paper: PMC11164968
Source: Rummagene, which extracts columns of genes from supplementary tables. Genes are given as human symbols even where the study used another organism, and not in the table's order.

Column: 41598_2024_Article_63335.nxml-Table_1-Gene; 41598_2024_63335_MOESM1_ESM.pdf-0-Delta_CT; 41598_2024_63335_MOESM1_ESM.pdf-0-BestKeeper; 41598_2024_63335_MOESM1_ESM.pdf-0-Normfinder; 41598_2024_63335_MOESM1_ESM.pdf-0-Genorm; and 1 more
Genes (12): CYB5R3, DLD, EEF1A1, IDH3A, MRPL17, MRPL43, NDUFS7, PABPC1, PAGR1, PFDN2, PSMC3, RAB10

Column: 41598_2024_63335_MOESM1_ESM.pdf-1-PSMC3; 41598_2024_63335_MOESM1_ESM.pdf-1-PSMC3_1
Genes (6): CYB5R3, DLD, IDH3A, PABPC1, PFDN2, RAB10

Column: 41598_2024_63335_MOESM1_ESM.pdf-1-PFDN2
Genes (6): CYB5R3, DLD, IDH3A, MRPL43, PABPC1, PSMC3

Column: 41598_2024_63335_MOESM1_ESM.pdf-1-IDH3A
Genes (6): CYB5R3, DLD, PABPC1, PFDN2, PSMC3, RAB10

Column: 41598_2024_63335_MOESM1_ESM.pdf-1-MRPL43
Genes (6): CYB5R3, DLD, IDH3A, PABPC1, PFDN2, PSMC3
